Paper: PMC7364893
Source: Rummagene, which extracts columns of genes from supplementary tables. Genes are given as human symbols even where the study used another organism, and not in the table's order.

Column: cjh-40-07-602.nxml--免疫特征
Caption: 2．免疫分型：17例为B/髓系型，7例为T/髓系型，1例为B/T型。在大多数B/髓系型患者中表达MPO、CD13、CD33、CD10、CD19、CD79a、CD34、HLA-DR、CD38、CD123。在大多数T/髓系型患者中，表达MPO、CD13、CD33、CD117、CD3、CD7、CD34、HLA-DR、CD38、CD123。1例T/B型，表达CD38、CD123、CD13、CD19、CD10、CD79a、CD3、CD7。具体表型特征见**表1**  25例混合表型急性白血病患者的免疫表型（例）MPOCD13CD33CD117CD10CD19CD20CD22CD79aCD2CD3CD7CD34HLA-DRCD38CD123
Genes (12): ANPEP, CD19, CD2, CD22, CD33, CD34, CD38, CD7, IL3RA, KIT, MME, MPO
